Paper: PMC7645378
Gene lists read by software from the paper's tables and supplementary files (Rummagene). Names were converted to human gene symbols, whatever the organism studied; row order is not kept.

Column: EMMM-12-e11131.nxml--Abbreviation
Caption: Although sarcomas are rare among adult malignancies, they represent **1**  Main sarcoma subtypes discussed in this review and their characteristicsCHSEwSOSGISTLMSLPSRMSUPSSS
Genes (5): IRF6 LYST HMBS TP63 MID1
